Paper: PMC4795159
Source: Rummagene, which extracts columns of genes from supplementary tables. Genes are given as human symbols even where the study used another organism, and not in the table's order.

Column: v1.xml-Table_1-Gene_Class
Genes (14): C3, CCL19, CCL3, CD38, CD40, CXCL11, ICAM1, IL15, IL18, IL7, LRP2, NFKB2, NOS2, VEGFA

Column: v1.xml-Table_2-Gene_Class
Genes (21): AGTR1, CCL19, CCL3, CCL5, CCR7, CD38, CD40, CD80, CXCL11, CXCR3, EDN1, FAS, FASLG, ICAM1, IL12A, IL13, IL15, IL18, IL2RA, IL3, NFATC4
